Gene lists read by software from the paper's tables and supplementary files (Rummagene). Names were converted to human gene symbols, whatever the organism studied; row order is not kept.

Genes (5): ACKR2 DIO2 DIO3 MAB21L3 UBA7
Column: animals-10-02416.nxml--ID
Caption: the maximum error did not exceed 0.3 Da. Possible post-translational modifications are listed in **Table 2**  Significantly (p ≤ 0.05) differentially expressed proteins in diabetic dogs as identified by MALDI-TOF MSD1D2D3D4D5D6D7D8U1

Paper: PMC7766195
